Source: Rummagene, which extracts columns of genes from supplementary tables. Genes are given as human symbols even where the study used another organism, and not in the table's order.

Genes (12): HLA-DRB5 HEG1 ELOC OTOP1 ATAD3B CELF3 HRNR PDE4DIP PAXIP1 FGFRL1 TMEM185B PABPC1
Column: eloc_suppl_informationt_hmg_revised_ddac066.docx-0-Gene
Caption: proband, but trio analysis identified 16 rare variants (gnomAD maximum allele frequency ≤ 0.5%) (**Supplementary Material, Table S1**)  Click here for additional data file

Paper: PMC9402235
